Paper: PMC5419579
Gene lists read by software from the paper's tables and supplementary files (Rummagene). Names were converted to human gene symbols, whatever the organism studied; row order is not kept.

Column: pgen.1006719.s017.xlsx-S6_Table-Unnamed_6; pgen.1006719.s018.xlsx-S7_Table-Unnamed_7
Caption: FTO and MC4R and one established WHRadjBMI locus (ADAMTS9-AS2) were genome-wide significant among women (**S6 Table**)  Associations of lead variants from novel and previously identified BMI and WHRadjBMI loci in combined and sex-stratified analyses of African ancestry discovery and replication samples.(XLSX)  Click here for additional data file
Genes (10): GNPDA2, SSX2IP, FTO, TMEM18, KLHL32, MC4R, PDE3B, GALNT10, MLC1, SEC16B

Column: pgen.1006719.s023.xlsx-S12_Table-Unnamed_2
Caption: from sex-combined and sex-stratified analyses by considering varying LD between EA and AA populations. **S12 Table**  Locus transferability and conditional analyses of European BMI and WHRadjBMI loci in African ancestry individuals.(XLSX)  Click here for additional data file
Genes (203): ATP2A1, KAT8, ZFP64, SCARB2, CCDC171, SBK1, KCNK3, MCTP2, PTPDC1, SPAG17, HIP1, CALCR, RASA2, MAST2, SLC39A8, PCSK1, ARHGAP12, FUBP1, GGNBP2, KCNJ11, SGCZ, BRINP3, IFNGR1, CRB2, SYT4, MEIS1, POC5, SKAP1, RAB3GAP1, NRXN3, ZNF12, CBLN1, PDE1C, ADAM23, PTBP2, FHIT, TOMM40, SEC16B, SFXN2, GALNT10, BTBD7, GPRC5B, DMXL2, FOXP2, GPC6, AUTS2, COL16A1, MC4R, KCNJ12, DDC, ZC3H4, TCF7L2, FLT3, LY86, NMU, MTIF3, HSD17B12, COP1, LEKR1, NFE2L3, EYA2, CPEB4, RARB, NFAT5, CMIP, FPGT-TNNI3K, KCNJ2, MAP2K5, SHTN1, MSC, CREB1, MACROD2, RMC1, MAP3K1, BTNL2, TFAP2B, TRIM66, STXBP6, NEO1, PBRM1, NKX2-6, HHIP, RPTOR, MTCH2, PLXND1, PANK4, GALNT9, PRKD1, WNT2, ETAA1, RSPO3, SEMA6C, HOXA11, NCAM1, HIF1AN, ADCY3, GRP, UBE2E3, FAM13A, NWD2, BRAP, WNK1, CXXC5, USP37, OLFM4, CNTN5, GDF5, TLR4, REG3A, LEMD2, CCNE1, KLF13, LINGO2, HS6ST3, QPCTL, FBXL17, GRID1, NT5C2, LMX1B, CCDC92, BDNF, YWHAZ, CITED2, CFAP74, GORAB, NUP210, LYPLAL1, ZBTB10, RABEP1, ETS2, TRAF3, ADAMTS9, SNX10, NEGR1, CACNA1D, SMG6, VEGFA, ILRUN, CADM2, HIVEP1, SMAD6, CALCRL, FIGN, TAL1, TMEM18, INO80E, PEMT, FTO, ELAVL4, RPS6KA5, ROBO1, RALYL, KLC1, EPB41L4B, RFX7, RGS17, GBE1, FGFR4, NAV1, BMP2, CLIP1, ASB4, LAMB1, BCDIN3D, TPCN1, TNRC6B, ZNF536, CEBPA, BCL2, NLRC3, KLF14, CPNE4, ERBB4, EEF1G, HTR1A, AGBL4, MON1A, FOXO3, PDZRN4, PRKN, CADM1, AXIN1, JUND, GNPDA2, SOX5, LRP1B, EHBP1, ALPK1, DCST2, TRAFD1, ETV5, ABCA1, AKAP6, ABHD17C, KCTD15, HMGA1, PPARG, MCM6, ITGB8, HNF4G, GNAT2, ZNF608, PGPEP1

Column: pgen.1006719.s022.xlsx-S11_Table-Unnamed_2
Caption: WHRadjBMI, and 23 of these were nominally significant (Pbinomial = 5.3×10−19 among 84 variants) (**S11 Table**)  SNP transferability of BMI and WHRadjBMI lead SNPs from European sex combined and sex stratified GWAS in African ancestry individuals.(XLSX)  Click here for additional data file
Genes (213): PDZRN4, SMAD6, CCNE1, ILRUN, ADAM23, YWHAZ, ETV5, FUBP1, MON1A, NT5C2, SPAG17, ERBB4, RMC1, CREB1, FOXO3, PLXND1, PANK4, KAT8, GGNBP2, LAMB1, HTR1A, WNT2, TCF7L2, CACNA1D, HOXA11, KCTD15, SEMA6C, MSC, TBX15, RASA2, DCST2, FBXL17, BDNF, MCM6, WNK1, KCNJ12, ATP2A1, QPCTL, PCSK1, LEMD2, KCNK3, FOXP2, ELAVL4, PRKN, CADM2, ABHD17C, SBK1, ABCA1, MTCH2, GRID1, ZBTB10, MAP3K1, HIF1AN, GBE1, NEO1, CBLN1, GALNT9, NAV1, ITGB8, MAST2, STXBP6, PTPDC1, ADCY3, HIP1, BRINP3, REG3A, ZNF12, NUP210, GANAB, CALCRL, MTIF3, SLC39A8, RARB, AUTS2, POC5, LRP1B, PDE1C, GP2, CMIP, NLRC3, ARHGAP12, TLR4, ADAMTS9, EPB41L4B, TPCN1, FHIT, RSPO3, EEF1G, NT5DC2, CALCR, KCNJ11, FLT3, DDC, TRIM66, TNRC6B, ZNF536, SHTN1, NFAT5, KLF14, CCDC171, HMGA1, EHBP1, AGBL4, GNPDA2, MAP2K5, HSD17B12, NCAM1, BMP2, COP1, LYPLAL1, BCDIN3D, SFXN2, PPARG, HS6ST3, NFE2L3, AKAP6, MC4R, AXIN1, HOXC12, TFAP2B, ANKRD55, NKX2-6, LY86, SGCZ, SKAP1, CEBPA, LMX1B, ZC3H4, BCL2, SCARB2, PGPEP1, SMG6, TRAF3, TRAFD1, CRB2, PTBP2, NWD2, GDF5, ZNF664, OLFM4, RGS17, CADM1, HIVEP1, GORAB, GNAT2, IFNGR1, MEIS1, BTNL2, LINGO2, CPEB4, SEC16B, GPRC5B, CPNE4, ROBO1, PBRM1, INO80E, TAL1, NEGR1, TMEM18, GRP, SOX5, ADCY9, HNF4G, RAB3GAP1, HHIP, ZFP64, USP37, KCNJ2, ASB4, NRXN3, KLF13, MCTP2, FGFR4, BTBD7, MACROD2, CLIP1, SYT4, COL16A1, VEGFA, BRAP, RALYL, CNTN5, JUND, TOMM40, FAM13A, RPS6KA5, CXXC5, ZNF608, DMXL2, NMU, UBE2E3, CFAP74, PRKD1, SNX10, ETS2, CCDC92, HOXC13, KLC1, ETAA1, ALPK1, GALNT10, GPC6, CITED2, FTO, FIGN, COBLL1, RFX7, RABEP1, PEMT, EYA2, RPTOR, LEKR1, FPGT-TNNI3K

Column: pgen.1006719.s021.xlsx-S10_Table-Unnamed_5
Caption: the same association signals as previously reported in GWAS performed predominantly in EA populations (**S10 Table**)  Conditional analysis of African ancestry primary and secondary lead SNPs with European lead SNPs in previously identified BMI and WHRadjBMI loci.(XLSX)  Click here for additional data file
Genes (6): FTO, MC4R, TMEM18, GNPDA2, GALNT10, SEC16B

Column: pgen.1006719.s025.xlsx-S14_Table-Unnamed_2
Caption: they had low posterior probability to drive the respective associations (0.02 and 0.15, respectively) (**S14 Table**)  Functional characterization of variants in tractable credible sets in meta-analysis of African and European ancestry GWAS.(XLSX)  Click here for additional data file
Genes (39): FTO, RSPO3, PEMT, GPRC5B, SMAD6, HHIP, GNPDA2, MACROD2, ADCY3, MTCH2, ADAMTS9, SSX2IP, STXBP6, TFAP2B, NLRC3, MC4R, GALNT10, FAM13A, ETV5, AQP4, GRP, SEC16B, TMEM18, LINGO2, SNX10, NRXN3, CMIP, BDNF, TLR4, PRKD1, PLXND1, GRID1, DCST2, TCF7L2, MAP2K5, ATP2A1, MLC1, PPARG, KLF13

Column: pgen.1006719.s020.xlsx-S9_Table-Unnamed_14
Caption: expression of the nearby gene, TRIM13, in blood dendritic cells in tuberculosis patients [26] (**S9 Table**)  Previously-reported associations of novel BMI and WHRadjBMI loci with other traits in the GRASP Catalog.This table lists all previously-reported associations within 1 Mb (+/- 500 kb) and in high LD (r2 >0.7) with our lead novel SNPs along with relevant annotation (e.g. miRNA target binding site, variant location relevant to nearest gene, gene function prediction) reported in the GRASP Catalog.(XLSX)  Click here for additional data file
Genes (7): ATP6V0D1, TPPP3, ZDHHC1, SPRYD7, PLEKHG4, KCTD19, LRRC36

Column: pgen.1006719.s024.xlsx-S13_Table-Unnamed_2
Caption: using the corresponding sex-combined or sex-stratified meta-analysis results from AA, EA and combined ancestry (**S13 Table**)  Fine mapping of novel loci and previously identified loci with locus-wide significance in African ancestry individuals using 1000 Genomes imputed results from African, European and combined ancestries.(XLSX)  Click here for additional data file
Genes (60): ATP2A1, MAST2, TLR4, CADM2, BRINP3, PCSK1, CBLN1, ETAA1, GGNBP2, IFNGR1, CCNE1, NUP210, ETV5, GNPDA2, DCST2, GORAB, PPARG, FTO, MLC1, PDE3B, NRXN3, RSPO3, ROBO1, SMAD6, MACROD2, MAP2K5, ADCY3, STXBP6, NLRC3, COL16A1, TCF7L2, TMEM18, NAV1, LINGO2, SNX10, CMIP, PTBP2, INO80E, KLF13, ADAMTS9, CNTN5, HHIP, FAM13A, MC4R, GRID1, TFAP2B, GALNT10, GRP, KCTD15, PEMT, PRKD1, SSX2IP, BDNF, NEO1, PTPDC1, BTBD7, SEC16B, MTCH2, PLXND1, ZNF12
